Gene lists read by software from the paper's tables and supplementary files (Rummagene). Names were converted to human gene symbols, whatever the organism studied; row order is not kept.

Genes (10): FCGR3B ROBO4 S100P MMRN2 LRRIQ1 CPM CDH2 KRT8 ATRN PRSS8
Column: biology-14-00256.nxml-Table_1-Gene_Name

Genes (7): ENDOD1 PLA2R1 RCN1 ITIH2 SCGB1A1 LRG1 CD14
Column: biology-14-00256.nxml-Table_2-Gene_Name

Paper: PMC11939979
